Paper: PMC6029443
Source: Rummagene, which extracts columns of genes from supplementary tables. Genes are given as human symbols even where the study used another organism, and not in the table's order.

Column: 6242173.f3.xls-dna_gene_freq-Gene
Caption: Table S3: gene frequency of breakpoints from DNA samples  Click here for additional data file
Genes (135): NUP160 PML PATZ1 ERBB4 MYT1L CLTCL1 AXDND1 CD55 XPA TPBG TECPR1 FHIT EYA2 STK11 P3H2 OR9K2 PCP4 CASZ1 C4orf17 TOGARAM1 MOB3A PBX1 MAP3K13 TPRG1 LOXL4 BCL2L14 BTBD1 IL1RAP CENPW GPN1 RTN4RL1 AIG1 RHOB SDK2 TNFAIP3 UBE2Z FHOD3 GATA5 GATAD2A CCDC148 RCN1 TBL1XR1 KCNV1 GBE1 LIPC PARD3B PID1 TNIK TUBB8 OSR1 GLI2 EPPK1 USP6NL CAPN11 MAML3 RASSF6 ARID3A NPTX2 PGBD5 NEBL TEX2 ALDH3A1 RUNX2 DSCAM RNF38 RARA STARD3 CDH4 USP4 RFX3 SLC29A2 MBD5 IRX1 LINGO2 CSMD3 DSC3 ARHGAP42 CLDN5 SEMA4B ABCA12 ITPR1 PLEC MIOS LRP1B ADCY5 TNS4 MCF2L2 PI4K2A TACC3 CBFA2T2 TIE1 ORC2 C6orf89 SYMPK AP1M2 CDH8 MECOM MRPL1 CACNA1C S100A2 TP63 CLSTN1 MACROD2 SLC47A2 CNTN1 IFT74 TRIM42 C3orf38 FHAD1 KLF5 WDFY3 UTS2B KCTD1 ROBO1 CCZ1B AHR UBAP2 MDGA2 URI1 NUP93 TRIP4 IL20RB CDK13 MARK4 SERPINB1 NRAS TNFSF13B CLDN1 CREB5 VMP1 BRSK1 DENND1A STXBP6 ANKRD11 FTO

Column: 6242173.f4.xls-rna_gene_freq-Gene
Caption: Table S4: gene frequency of breakpoints from RNA samples  Click here for additional data file
Genes (165): ZNF518A ASAP3 ATP6V1E1 MIDN EPHA3 NFIA CEACAM5 DACH1 EIF3C FANCC RUNX2 OR4C46 INPP4B SPOCK3 RMP64 RPA3 IGF1 GRHL2 JAM3 SLC5A5 BCL11B ERBB2 PTPN13 WRAP73 LYZL2 PTHLH CEP350 DYRK1A NPTX1 TNFSF10 FYB1 TAOK3 SSH2 HFE PROX1 PBX1 MMP3 BNC1 CFAP20DC P4HB ADAMTS18 MTRES1 BET1 GRIK2 TAFA5 BCL2 WDR70 UTP11 BEND5 CXCL8 TCF7L1 SORBS1 PTPRT RBM27 ASCL1 MCCC1 MYC TBC1D22A NKX2-4 MPRIP VPS13D UBA6 AOPEP PLPP3 RANBP17 P3H2 ARHGEF12 EPYC MYOC GJB6 KCNU1 PRKN MARVELD1 BMAL1 TWF2 FAM220A SEC22A BFAR SLC31A1 SORD KLK5 THSD4 CD1D IGFBP6 TPRG1 RXRA GRXCR1 TMCC3 HNF4G NR4A2 EXOC6B AFG1L GLI2 KRT39 CCSER1 HSD17B12 PNMT KANK4 EIF3L RIC1 PPP1R3A RAD51B RARA PDE4D RNF166 SDK2 PARD3 NEK7 ADRB2 POC1B SNX30 RFPL4B IFT81 ATP2B4 CDH11 CDC16 SERPINB4 FLNB CTNNA3 COA1 ATXN10 SUMF2 DTX1 AGO2 RARRES1 EPHA4 SERPINB3 MACROD2 SNIP1 RAP2B BCL2L1 DYSF OR5B12 OSBPL5 TTLL10 TAGAP ABR FMO3 ATOH1 RINL PTCHD4 SLC4A10 ZBTB18 FHAD1 SBF1 CHST9 KRT81 CSMD3 CDH8 TUBD1 NLRP11 SPRED2 WNT10A CASZ1 CTSE CSTF3 TP63 PALLD KLF5 PHTF1 CSMD2 STAT4 USP47 SIPA1L3 ZNF398
